Paper: PMC10064095 (part 1 of 4)
Source: Rummagene, which extracts columns of genes from supplementary tables. Genes are given as human symbols even where the study used another organism, and not in the table's order.

Column: Table2.XLSX-Sheet1-HGNC
Caption: Click here for additional data file
Genes (1107): A2ML1, AAMP, ABCC12, ABCC4, ABI3BP, ABL2, ABLIM1, ACACB, ACAN, ACSM4, ACTL8, ACTR3C, ADAM21, ADAM28, ADAM30, ADAM8, ADAMTS13, ADAMTS18, ADAMTS2, ADAMTS5, ADAMTS7, ADAMTS9, ADAP1, ADAP2, ADGRG4, ADGRL1, ADGRL2, ADNP, AGBL1, AGMO, AGTPBP1, AHCTF1, AHNAK2, AIFM2, AKAP12, AKNAD1, ALB, ALG3, ALOX15B, ALPK2, ALS2CL, AMBRA1, AMPD1, ANGPT1, ANGPTL6, ANK3, ANKLE1, ANKMY1, ANKMY2, ANKRD11, ANKRD18A, ANKRD30A, ANKRD36, ANKRD36C, ANKRD44, ANKRD53, ANTXRL, APOB, AQP12B, AQR, AR, AREL1, ARFGAP1, ARFGEF3, ARHGAP23, ARHGAP44, ARHGEF10L, ARHGEF12, ARID1A, ARID5B, ARL13B, ARMC5, ARPC4-TTLL3, ARRB2, ARSJ, ASB1, ASB5, ASB6, ASCC3, ASH1L, ASIC3, ASPHD2, ASPM, ASXL3, ATG2A, ATG4B, ATP2A3, ATP2C2, ATR, ATXN1, BACE1, BBS1, BBS12, BBS7, BBS9, BCAR1, BCL9L, BEND4, BICD1, BID, BLTP1, BMP8B, BOLL, BPTF, BRD10, BRWD1, C11orf21, C14orf39, C16orf96, C20orf96, C2orf69, C3orf62, C4orf54, C5orf63, CA9, CABIN1, CACNA1D, CACNA1H, CACNB2, CALB2, CAMLG, CAMTA1, CAND2, CAPN12, CARD10, CARD14, CARNS1, CARS2, CATSPERG, CATSPERT, CBFB, CBLN2, CC2D1A, CC2D2A, CCDC163, CCDC18, CCDC198, CCDC38, CCHCR1, CCNA1, CCNY, CCR1, CD163L1, CD2, CD209, CD22, CD96, CDC37, CDC50B, CDCA7L, CDH10, CDH11, CDH16, CDH19, CDH3, CDK16, CDK5RAP2, CELSR3, CEP135, CEP192, CERS1, CERT1, CES2, CFAP100, CFAP107, CFAP221, CFAP43, CFAP44, CFAP46, CFAP47, CFH, CGB2, CGN, CHD7, CHFR, CHGA, CHKA, CHL1, CHMP7, CHRNA6, CIDEC, CLEC4F, CLSTN2, CLTCL1, CMTM2, CMTM7, CNDP2, CNGA2, CNNM1, CNOT10, CNOT2, CNOT3, CNTFR, CNTN6, CNTNAP4, COG7, COL10A1, COL11A1, COL12A1, COL15A1, COL20A1, COL4A4, COL5A1, COL6A6, COPS6, COQ2, CORIN, CORO1B, CPA1, CPAMD8, CPAP, CPED1, CPNE6, CPXM1, CPZ, CR1L, CRAMP1, CREBBP, CRTC3, CRYGB, CSDC2, CSF2RB, CSH2, CSMD2, CTBS, CTDP1, CTNNA2, CTSB, CTTNBP2, CUBN, CUL5, CUX2, CWC25, CXorf58, CYB5R5, CYP2S1, DACT2, DAOA, DAPK1, DAPL1, DCHS1, DCLK3, DCTN1, DDOST, DDX11, DDX28, DDX43, DDX50, DDX6, DEFB121, DENND1B, DENND5A, DGAT2, DGKB, DGKK, DHX15, DHX29, DHX38, DIAPH2, DIP2C, DISP1, DLG2, DLX6, DMTF1, DMXL1, DMXL2, DNA2, DNAAF3, DNAH1, DNAH11, DNAH17, DNAH3, DNAH5, DNAH8, DNAI2, DNAI3, DNAJB13, DOCK8, DPP8, DSPP, DTNBP1, DTX3L, DUOX2, DUOXA2, DUS4L, DYM, DYNC2H1, EFHC2, EFHD1, EGF, EHD2, EIF2A, EIF2B4, EIF4E2, ELAPOR2, ELOVL4, EMB, EMC6, EMSY, ENPP1, EP300, EP400, EPB41L5, EPG5, EPHA5, EPHB1, EPPK1, EPSTI1, EPYC, ERCC1, ERCC2, ERCC5, ERMAP, ERN1, ERV3-1, ERVMER34-1, ETHE1, EXO1, EXOC3L4, FA2H, FAM114A1, FAM135B, FAM151A, FAM161B, FAM216B, FAM47A, FAM47B, FAM50B, FANCE, FARP2, FAT2, FBN3, FBXL7, FCGBP, FCSK, FDFT1, FFAR4, FGF2, FLI1, FLNB, FMN2, FNDC1, FNIP1, FOSL2, FOXD1, FOXD4, FOXK1, FOXL1, FOXP1, FOXP3, FOXRED2, FREM1, FREM2, FREM3, FZD9, GAA, GABRB2, GABRP, GAD2, GADL1, GAK, GALNT14, GALNT18, GALNT5, GALNT6, GARIN3, GARRE1, GAS2L2, GATA4, GATAD1, GATD1, GBA2, GCNT3, GCSH, GEM, GFM1, GIGYF1, GIMAP8, GIPR, GJB3, GKN1, GOLGA8H, GOLIM4, GPATCH8, GPBP1L1, GPLD1, GPN1, GPR152, GPR162, GPR20, GPR32, GPRASP1, GPRIN1, GPSM1, GRIA1, GRIN2A, GRK4, GRM4, GSDMD, GTF2F1, GTF2H3, GTF2IRD2, GUF1, H1-2, H1-3, H2AC15, H2AC25, H2AC7, H2BC5, H2BW2, H3C1, H4C6, HCN4, HEATR5B, HELZ2, HEPHL1, HERC2, HHLA1, HIC2, HIF1A, HIP1, HIPK3, HIVEP2, HLA-B, HMCN2, HNMT, HOXA1, HOXA4, HPDL, HS3ST5, HSF2, HSP90AA1, HSPA12A, HTT, HUNK, IARS1, IFNA1, IFNA13, IFNA21, IGF2R, IGHMBP2, IGSF22, IGSF9, IL17RA, IL17REL, IL20RA, IL32, ING5, INPP5A, INPP5J, INSRR, INSYN1, IPO5, IQCN, IQGAP1, IQUB, IRAG2, IRF2BPL, IRS1, ITGB6, ITIH4, ITIH5, ITLN1, ITPKB, IZUMO4, JAZF1, JRK, KALRN, KAT2A, KAT5, KATNA1, KCNAB1, KCNB1, KCNH6, KCNN2, KCNV1, KCNV2, KCP, KCTD3, KDM6B, KHDC3L, KIAA0319, KIAA1549L, KIAA1755, KIDINS220, KIF20B, KIF26A, KIF27, KIF6, KIR2DL3, KLHL14, KLHL28, KLHL32, KLK7, KMT2A, KMT2D, KMT5C, KRT32, KRT80, KRTAP10-4, KRTAP4-3, KRTAP9-1, KYAT3, L3MBTL2, LACTBL1, LAMA4, LAMC3, LATS2, LDHB, LETM2, LGALS3BP, LGR5, LHFPL6, LIAS, LIG1, LILRB2, LIMK2, LIN52, LIN54, LIN7A, LMBRD2, LMF2, LMX1A, LNX1, LPP, LRIG1, LRP8, LRRC45, LRRC53, LRRC56, LRRC8B, LRRC8E, LRRIQ1, LRRIQ3, LRRK1, LRTM3, LSR, LTBP1, LTBP4, LYPD5, MACF1, MAFF, MAGEA12, MAGEC3, MAGEL2, MAMDC4, MAML2, MAN2B1, MANEA, MAP1A, MAP2K3, MAP2K7, MARCO, MASP2, MAST4, MBD6, MCM8, MED17, MEF2A, MEI4, MEIOSIN, MEP1A, MEP1B, METTL17, MGAM2, MGP, MICAL1, MICAL2, MICALL2, MIEF1, MIOX, MKI67, MLIP, MLLT10, MMUT, MORN1, MRGPRE, MROH2B, MRPL16, MRPS18C, MRTFA, MRTFB, MSL3, MSLN, MSRB3, MTHFD1L, MTIF2, MTNR1A, MTUS1, MUC16, MUC17, MUC19, MUC4, MUC5B, MUTYH, MVB12B, MYBBP1A, MYH4, MYL12B, MYO15B, MYO1G, MYO5B, MYRFL, MYT1, NADSYN1, NAIF1, NAPB, NAPEPLD, NASP, NAT10, NBEAL2, NBN, NCBP3, NCOA2, NCOA3, NCOA4, NCOR1, NCOR2, NEB, NEXMIF, NFATC4, NFE2L1, NFE2L2, NFRKB, NHSL1, NIPSNAP2, NKD2, NLRP1, NLRP11, NLRX1, NOP53, NPHP3, NPIPB7, NPY4R, NR2F6, NRP2, NT5E, NTM, NTSR1, NUCLEOLIN, NUP188, NUP210, NUP214, NUP58, NWD1, OAS3, OAZ2, OBSCN, OBSL1, ODF2L, OLAH, OLFM2, OLFML2B, ONECUT3, OPCML, OR11H4, OR13C9, OR13D1, OR1K1, OR2T7, OR2V2, OR4C5, OR51B5, OR51G2, OR6C6, OR6P1, OR7E24, OSBPL6, OSR2, OVGP1, OXGR1, P2RY2, PABPC5, PACS2, PALD1, PALM, PAPSS1, PAQR7, PARK7, PARP3, PARP4, PARP8, PARPBP, PCARE, PCCA, PCDH7, PCDHA6, PCDHB1, PCDHB12, PCDHB7, PCDHGB4, PCK2, PCM1, PCNT, PCSK5, PDCL3, PDLIM7, PEG3, PER3, PERM1, PFKFB1, PGBDF, PGRMC1, PHACTR3, PHACTR4, PHF2, PHLPP1, PHTF2, PIAS4, PIEZO1, PIGG, PIGZ, PITPNM3, PKD1L1, PKD1L2, PKHD1L1, PLA2G12B, PLAGL1, PLAU, PLEKHA7, PLEKHG5, PLXNA2, PLXNA3, PLXND1, PMFBP1, PMS2, PNMT, PNN, PODXL, POLE, POLE3, POLG, POLR3A, PON1, POTEF, POU4F2, POU6F1, PPIG, PPL, PPP1R21, PPP1R3A, PRAMEF2, PRAMEF25, PRAMEF33, PRDM14, PRIMPOL, PRKCD, PRKDC, PRKX, PRPH, PRR12, PRR36, PRRC1, PRRC2B, PRRX2, PRSS1, PSMB10, PSRC1, PSTPIP1, PTCH1, PTGER3, PTGES2, PTPN13, PTPN22, PTPRZ1, PXK, PYHIN1, QRFPR, QSOX1, QTGAL, RAB3GAP1, RAB44, RABL6, RADIL, RAI1, RAPGEF6, RARB, RASIP1, RB1CC1, RBBP8NL, RBM12, RBM14, RBM23, RBM26, RBM27, RBMXL2, RBP3, RC3H2, RCBTB2, RECK, RELN, RERE, RFC2, RFT1, RGS10, RGS9BP, RHOT1, RIC3, RIN3, RIPOR2, RNF145, RNF213, ROS1, RP1L1, RPL14, RPL35, RPS6, RPS6KA2, RRM2, RSF1, RTEL1, RTL1, RTL5, RUVBL2, RXFP3, RYR1, RYR2, SAAL1, SACK1D, SALL3, SAMD11, SAMD4B, SAMSN1, SASH1, SAV1, SBK2, SCAMP4, SCP2, SDC1, SDK1, SEC14L6, SEH1L, SEMA3A, SENP5, SERPINA6, SERPINB11, SERTM1, SETD1B, SETD5, SFTPB, SHARPIN, SHKBP1, SIAH2, SIGLEC1, SIM2, SIPA1L1, SKIDA1, SLC13A5, SLC14A2, SLC15A2, SLC15A4, SLC16A13, SLC17A1, SLC17A3, SLC17A7, SLC22A10, SLC25A18, SLC27A3, SLC30A2, SLC35A4, SLC35A5, SLC35G4, SLC41A3, SLC46A3, SLC5A2, SLC5A3, SLC5A9, SLC66A2, SLC67A1, SLC6A18, SLC6A20, SLF2, SLX4, SMC1B, SMC4, SMG1, SMG5, SMIM10L1, SMO, SMPD2, SNAP47, SNRNP200, SNRPD2, SNRPN, SON, SORBS2, SORBS3, SPAG11B, SPATA3, SPATA46, SPC25, SPG11, SPG7, SPMIP5, SPOCK3, SPON2, SPRYD3, SPTBN5, SQOR, SRARP, SRGAP2C, SRI, SRPK3, SRRM2, SRRM3, SRRM5, SRSF8, SSC5D, STAB1, STAMBPL1, STARD9, STK31, STK33, STOML2, STX12, SUGP2, SUN1, SUPT20HL1, SUPT20HL2, SUPT7L, SUSD4, SUV39H1, SYNDIG1, SYNE1, SYNE2, SYNM, SYT1, SYTL3, TADA2A, TAF3, TAF7L, TAFA2, TAFA3, TAOK2, TARS1, TAS1R1, TBC1D5, TCAIM, TCAP, TCEAL4, TCF7L1, TCHH, TCN2, TDRD7, TEFM, TELO2, TENM4, TEP1, TERT, TESK2, TET3, TEX15, TEX2, TFAP2D, TFDP3, TG, THBS3, THBS4, THEMIS, THOP1, THRAP3, THSD7A, TICAM1, TICRR, TKTL2, TLL1, TLR5, TMC6, TMCO1, TMCO5A, TMED3, TMED5, TMEM121, TMEM177, TMEM200C, TMEM214, TMEM26, TMEM273, TMEM40, TMEM53, TMEM69, TNFAIP2, TNFRSF1B, TNRC18, TOMM34, TONSL, TOPAZ1, TOPORS, TP53BP1, TPH1, TPP1, TPRN, TPSG1, TRAK1, TRIM16, TRIM52, TRIM68, TRIML2, TRIO, TRIR, TRMT6, TRPC7, TRPM3, TRPM5, TRPM8, TSEN54, TTC12, TTC23L, TTC28, TTC29, TTLL12, TTN, TTR, TUBB6, TUBGCP5, TWIST1, TWNK, TXLNB, TXNDC11, TXNDC5, TYW1, TYW1B, UBAP2, UBXN6, UHRF1, UMAD1, UROS, USP1, USP10, USP18, USP2, USP24, USP38, USP42, USP46, USP6, USP7, UTP14A, VCX, VILL, VLDLR, VPS13B, VPS37B, VSTM2A, VSX2, VWA3B, VWCE, WDFY4, WDR11, WDR26, WDR44, WDSUB1, WFS1, WHRN, WLS, XIAP, XIRP2, XKR9, YBX3, YJEFN3, YWHAB, ZAN, ZBTB11, ZC3H12B, ZC3H12C, ZC3H18, ZC3HAV1L, ZCCHC18, ZFHX2, ZFHX3, ZFHX4, ZFP42, ZFP62, ZFPM1, ZIC4, ZKSCAN7, ZMYM5, ZNF134, ZNF142, ZNF181, ZNF229, ZNF266, ZNF28, ZNF296, ZNF316, ZNF33B, ZNF35, ZNF384, ZNF41, ZNF417, ZNF432, ZNF473, ZNF483, ZNF491, ZNF496, ZNF511, ZNF558, ZNF568, ZNF600, ZNF616, ZNF750, ZNF770, ZNF865, ZNF98, ZSCAN18, ZSCAN5C, ZW10

Column: Table2.XLSX-Sheet1-Genes
Caption: Click here for additional data file
Genes (1046): A2ML1, AAMP, ABCC12, ABCC4, ABI3BP, ABL2, ABLIM1, ACACB, ACAN, ACSM4, ACTL8, ACTR3C, ADAM21, ADAM30, ADAM8, ADAMTS13, ADAMTS18, ADAMTS2, ADAMTS5, ADAMTS7, ADAMTS9, ADAP1, ADAP2, ADGRG4, ADGRL2, ADNP, AGBL1, AGMO, AGTPBP1, AHCTF1, AHNAK2, AIFM2, AKAP12, AKNAD1, ALB, ALG3, ALOX15B, ALPK2, ALS2CL, AMBRA1, AMPD1, ANGPT1, ANGPTL6, ANK3, ANKLE1, ANKMY1, ANKMY2, ANKRD11, ANKRD18A, ANKRD30A, ANKRD36, ANKRD36C, ANKRD44, ANKRD53, ANTXRL, APOB, AQP12B, AQR, AR, AREL1, ARFGAP1, ARFGEF3, ARHGAP23, ARHGAP44, ARHGEF10L, ARHGEF12, ARID1A, ARID5B, ARL13B, ARMC5, ARRB2, ARSJ, ASB1, ASB5, ASB6, ASCC3, ASH1L, ASIC3, ASPHD2, ASPM, ASXL3, ATG2A, ATG4B, ATP2A3, ATP2C2, ATR, ATXN1, BACE1, BBS12, BBS7, BBS9, BCAR1, BCL9L, BEND4, BICD1, BID, BLTP1, BMP8B, BOLL, BPTF, BRD10, BRWD1, C11orf21, C14orf39, C16orf96, C20orf96, C2orf69, C3orf62, C4orf54, C5orf63, CA9, CABIN1, CACNA1D, CACNA1H, CACNB2, CALB2, CAMLG, CAMTA1, CAND2, CAPN12, CARD10, CARD14, CARNS1, CARS2, CATSPERG, CATSPERT, CBFB, CBLIF, CBLN2, CC2D1A, CC2D2A, CCDC163, CCDC18, CCDC198, CCDC38, CCHCR1, CCNA1, CCNY, CCR1, CD163L1, CD2, CD209, CD22, CD96, CDC37, CDC50B, CDCA7L, CDH10, CDH11, CDH16, CDH19, CDH3, CDK16, CDK5RAP2, CELSR3, CEP135, CEP192, CERT1, CES2, CFAP100, CFAP107, CFAP221, CFAP43, CFAP44, CFAP46, CFAP47, CFH, CGB2, CGN, CHD7, CHFR, CHGA, CHKA, CHL1, CHMP7, CHRNA6, CIDEC, CLEC4F, CLSTN2, CLTCL1, CMTM2, CMTM7, CNDP2, CNGA2, CNNM1, CNOT10, CNOT2, CNOT3, CNTFR, CNTN6, CNTNAP4, COG7, COL11A1, COL12A1, COL15A1, COL20A1, COL4A4, COL5A1, COL6A6, COPS6, COQ2, COQ6, CORIN, CORO1B, CPA1, CPAMD8, CPAP, CPED1, CPNE6, CPXM1, CPZ, CR1L, CRAMP1, CREBBP, CSDC2, CSF2RB, CSH2, CSMD2, CTDP1, CTNNA2, CTSB, CTTNBP2, CUBN, CUL5, CUX2, CWC25, CXorf58, CYB5R5, CYP2S1, DACT2, DAPK1, DCHS1, DCLK3, DCTN1, DDOST, DDX11, DDX28, DDX43, DDX50, DDX6, DEFB121, DENND1B, DENND5A, DGAT2, DGKB, DGKK, DHX15, DHX29, DHX38, DIAPH2, DIP2C, DISP1, DLG2, DMTF1, DMXL1, DMXL2, DNA2, DNAAF3, DNAH1, DNAH11, DNAH17, DNAH3, DNAH5, DNAH8, DNAI2, DNAI3, DNAJB13, DOCK8, DPP8, DSPP, DTNBP1, DTX3L, DUOX2, DUOXA2, DYM, DYNC2H1, EFHC2, EFHD1, EGF, EHD2, EIF2A, EIF2B4, EIF4E2, ELAPOR2, ELOVL4, EMB, EMSY, ENPP1, EP300, EP400, EPB41L5, EPG5, EPHA5, EPHB1, EPPK1, EPSTI1, EPYC, ERCC1, ERCC2, ERMAP, ERN1, ERVMER34-1, ETHE1, EXO1, EXOC3L4, FA2H, FAM114A1, FAM135B, FAM216B, FAM47A, FAM47B, FAM50B, FANCE, FARP2, FAT2, FBN3, FBXL7, FCGBP, FCSK, FDFT1, FFAR4, FGF2, FLI1, FLNB, FMN2, FNDC1, FNIP1, FOSL2, FOXD1, FOXD4, FOXK1, FOXL1, FOXP1, FOXP3, FOXRED2, FREM1, FREM2, FREM3, FZD9, GAA, GABRB2, GABRP, GAD2, GADL1, GAK, GALNT14, GALNT18, GALNT5, GALNT6, GARIN3, GARRE1, GAS2L2, GATA4, GATAD1, GATD1, GBA2, GCNT3, GCSH, GEM, GFM1, GIGYF1, GIMAP8, GIPR, GJB3, GKN1, GOLIM4, GPATCH8, GPBP1L1, GPLD1, GPN1, GPR152, GPR162, GPR20, GPR32, GPRIN1, GPSM1, GRIA1, GRIN2A, GRK4, GRM4, GSDMD, GTF2F1, GTF2H3, GTF2IRD2, GUF1, H1-2, H1-3, H2AC15, H2AC25, H2BC5, H2BC8, H2BW2, H3C1, H4C6, HCN4, HEATR5B, HELZ2, HEPHL1, HERC2, HHLA1, HIC2, HIP1, HIPK3, HIVEP2, HLA-B, HMCN2, HNMT, HOXA1, HPDL, HSF2, HSP90AA1, HSPA12A, HTT, HUNK, IARS1, IFNA1, IFNA13, IFNA21, IGF2R, IGHMBP2, IGSF22, IGSF9, IL17RA, IL17REL, IL20RA, IL32, ING5, INPP5A, INPP5J, INSYN1, IPO5, IQCN, IQGAP1, IQUB, IRAG2, IRF2BPL, IRS1, ITGB6, ITIH4, ITIH5, ITLN1, ITPKB, IZUMO4, JAZF1, JRK, KALRN, KAT2A, KAT5, KATNA1, KCNAB1, KCNB1, KCNH6, KCNV1, KCNV2, KCP, KCTD3, KDM6B, KHDC3L, KIAA0319, KIAA1549L, KIAA1755, KIDINS220, KIF20B, KIF26A, KIF27, KIF6, KIR2DL3, KLHL14, KLHL28, KLHL32, KLK7, KMT2A, KMT2D, KMT5C, KRT32, KRT80, KRTAP4-3, KRTAP9-1, KYAT3, LACTBL1, LAMA4, LAMC3, LATS2, LDHB, LETM2, LGALS3BP, LGR5, LHFPL6, LIAS, LIG1, LILRB2, LIMK2, LIN52, LIN54, LIN7A, LMBRD2, LMF2, LMX1A, LNX1, LPP, LRIG1, LRP8, LRRC45, LRRC56, LRRC8B, LRRC8E, LRRIQ1, LRRIQ3, LRRK1, LRTM3, LSR, LTBP1, LTBP4, LYPD5, MACF1, MAFF, MAGEC3, MAGEL2, MAMDC4, MAML2, MAN2B1, MANEA, MAP1A, MAP2K3, MAP2K7, MARCO, MARS1, MASP2, MAST4, MBD6, MCM8, MED17, MEF2A, MEI4, MEIOSIN, MEP1A, MEP1B, METTL17, MGAM2, MGP, MICAL1, MICAL2, MICALL2, MIEF1, MIOX, MKI67, MLIP, MLLT10, MMUT, MORN1, MRGPRE, MROH2B, MRPL16, MRPS18C, MRTFA, MRTFB, MSL3, MSLN, MSRB3, MTHFD1L, MTIF2, MTNR1A, MTUS1, MUC16, MUC17, MUC19, MUC4, MUTYH, MVB12B, MYBBP1A, MYL12B, MYO15B, MYO1G, MYO5B, MYRFL, MYT1, NADSYN1, NAIF1, NAPB, NAPEPLD, NASP, NAT10, NBEAL2, NBN, NCBP3, NCOA2, NCOA3, NCOR1, NCOR2, NDUFB6, NEB, NEXMIF, NFATC4, NFE2L1, NFE2L2, NFRKB, NHSL1, NIPSNAP2, NKD2, NLRP1, NLRP11, NLRX1, NOP53, NPIPB7, NPY4R, NR2F6, NRP2, NT5E, NTM, NTSR1, NUCLEOLIN, NUP188, NUP210, NUP214, NUP58, NWD1, OAS3, OAZ2, OBSCN, OBSL1, ODF2L, OLFM2, OLFML2B, ONECUT3, OPCML, OR11H4, OR13C9, OR13D1, OR1K1, OR2T7, OR2V2, OR4C5, OR51B5, OR6C6, OR6P1, OR7E24, OSBPL6, OSR2, OVGP1, OXGR1, P2RY2, PABPC5, PACS2, PALD1, PALM, PAPSS1, PAQR7, PARK7, PARP3, PARP4, PARP8, PARPBP, PCARE, PCCA, PCDH7, PCDHB12, PCDHB7, PCM1, PCNT, PCSK5, PDCL3, PDLIM7, PER3, PERM1, PFKFB1, PGRMC1, PHACTR3, PHACTR4, PHF2, PHLPP1, PHTF2, PIAS4, PIEZO1, PIGG, PIGZ, PITPNM3, PKD1L1, PKD1L2, PKHD1L1, PLA2G12B, PLAGL1, PLEKHA7, PLEKHG5, PLXNA2, PLXNA3, PLXND1, PMFBP1, PMS2, PNMT, PNN, PODXL, POLE, POLE3, POLG, POLR3A, PON1, POTEF, POU4F2, POU6F1, PPIG, PPL, PPP1R21, PPP1R35, PPP1R3A, PRAMEF2, PRAMEF26, PRAMEF33, PRDM14, PRIMPOL, PRKCD, PRKDC, PRKX, PRR12, PRR36, PRRC1, PRRC2B, PRRX2, PRSS1, PSMB10, PSRC1, PSTPIP1, PTCH1, PTGER3, PTGES2, PTPN13, PTPRZ1, PXK, PYHIN1, QRFPR, QSOX1, QTGAL, RAB3GAP1, RAB44, RABL6, RADIL, RAI1, RAPGEF6, RARB, RASIP1, RB1CC1, RBBP8NL, RBM23, RBM26, RBM27, RBMXL2, RBP3, RC3H2, RCBTB2, RECK, RELN, RERE, RFC2, RFT1, RGS10, RGS9BP, RHOT1, RIC3, RIN3, RIPOR2, RNF145, RNF213, ROS1, RP1L1, RPL14, RPL35, RPS6, RPS6KA2, RRM2, RSF1, RTL1, RUVBL2, RXFP3, RYR1, RYR2, SAAL1, SACK1D, SALL3, SAMD11, SAMD4B, SAMSN1, SASH1, SAV1, SBK2, SCAMP4, SCP2, SDC1, SDK1, SEC14L6, SEH1L, SEMA3A, SENP5, SEPTIN6, SERPINA6, SERPINB11, SERTM1, SETD1B, SETD5, SFTPB, SHARPIN, SHKBP1, SIAH2, SIGLEC1, SIM2, SIPA1L1, SKIDA1, SLC13A5, SLC14A2, SLC15A2, SLC15A4, SLC16A13, SLC17A1, SLC17A3, SLC17A7, SLC22A10, SLC27A3, SLC30A2, SLC35A4, SLC35A5, SLC35G4, SLC41A3, SLC46A3, SLC5A2, SLC5A9, SLC66A2, SLC67A1, SLC6A18, SLC6A20, SLF2, SLX4, SMC1B, SMG1, SMG5, SMO, SMPD2, SNAP47, SNRNP200, SNRPD2, SON, SORBS2, SORBS3, SPAG11B, SPATA3, SPATA46, SPC25, SPG11, SPG7, SPMIP5, SPOCK3, SPON2, SPRYD3, SPTBN5, SQOR, SRARP, SRI, SRPK3, SRRM2, SRRM3, SRSF8, SSC5D, STAB1, STAMBPL1, STARD9, STK31, STK33, STOML2, STX12, SUGP2, SUN1, SUPT20HL1, SUPT20HL2, SUPT7L, SUSD4, SUV39H1, SYNDIG1, SYNE1, SYNE2, SYNM, SYT1, SYTL3, TADA2A, TAF3, TAF7L, TAFA2, TAFA3, TAOK2, TARS1, TAS1R1, TBC1D5, TCAIM, TCAP, TCEAL4, TCF7L1, TCHH, TCN2, TDRD7, TEFM, TELO2, TENM4, TEP1, TERT, TESK2, TET3, TEX15, TEX2, TFAP2D, TFDP3, TG, THBS3, THBS4, THEMIS, THOP1, THRAP3, THSD7A, TICAM1, TICRR, TKTL2, TLL1, TLR5, TMC6, TMCO1, TMCO5A, TMED3, TMED5, TMEM121, TMEM177, TMEM214, TMEM26, TMEM273, TMEM40, TMEM53, TMEM69, TNFAIP2, TNFRSF1B, TNRC18, TOMM34, TOPAZ1, TOPORS, TP53BP1, TPH1, TPP1, TPRN, TPSG1, TRAK1, TRIM16, TRIM52, TRIM68, TRIML2, TRIO, TRIR, TRMT6, TRPC7, TRPM3, TRPM5, TRPM8, TSEN54, TTC12, TTC23L, TTC29, TTLL12, TTN, TTR, TUBB6, TUBGCP5, TWIST1, TWNK, TXLNB, TXNDC11, TYW1, TYW1B, UBAP2, UBXN6, UHRF1, UROS, USP1, USP10, USP18, USP2, USP24, USP38, USP42, USP46, USP6, USP7, UTP14A, VCX, VILL, VLDLR, VPS13B, VPS37B, VSTM2A, VSX2, VWA3B, VWCE, WDFY4, WDR11, WDR26, WDR44, WDSUB1, WFS1, WHRN, XIAP, XIRP2, XKR9, YBX3, YJEFN3, YWHAB, ZAN, ZBTB11, ZC3H12B, ZC3H12C, ZC3H18, ZC3HAV1L, ZFHX4, ZFP42, ZFP62, ZFPM1, ZIC4, ZKSCAN7, ZMYM5, ZNF134, ZNF142, ZNF181, ZNF229, ZNF266, ZNF28, ZNF296, ZNF316, ZNF33B, ZNF384, ZNF41, ZNF417, ZNF432, ZNF473, ZNF483, ZNF491, ZNF496, ZNF558, ZNF568, ZNF600, ZNF616, ZNF770, ZNF865, ZNF98, ZSCAN18, ZSCAN5C, ZW10

Column: Table2.XLSX-Sheet1-BioDiscovery_Provided_Regions_OMIM_OMIM_Genes
Caption: Click here for additional data file
Genes (942): A2ML1, AAMP, ABCC12, ABCC4, ABI3BP, ABL2, ABLIM1, ACACB, ACAN, ACOT11, ACSM4, ADAM21, ADAM28, ADAM30, ADAM8, ADAMTS13, ADAMTS18, ADAMTS2, ADAMTS5, ADAMTS7, ADAMTS9, ADAP1, ADAP2, ADGRG4, ADGRL1, ADGRL2, ADNP, AGBL1, AGMO, AGTPBP1, AHCTF1, AHNAK2, AIFM2, AKAP12, ALB, ALG3, ALOX15B, ALPK2, ALS2CL, AMBRA1, AMPD1, ANGPT1, ANGPTL6, ANK3, ANKLE1, ANKRD11, ANKRD30A, ANKRD53, APOB, AQR, AR, AREL1, ARFGAP1, ARFGEF3, ARHGAP23, ARHGAP44, ARHGEF10L, ARHGEF12, ARID1A, ARID5B, ARL13B, ARMC5, ARRB2, ARSJ, ASB1, ASB5, ASB6, ASCC3, ASH1L, ASIC3, ASPM, ASXL3, ATG2A, ATG4B, ATP2A3, ATP2C2, ATR, ATXN1, BACE1, BBS1, BBS12, BBS7, BBS9, BCAR1, BCL9L, BICD1, BID, BLTP1, BMP8B, BOLL, BPTF, BRWD1, C11orf21, C14orf39, C2orf69, C4orf54, CA9, CABIN1, CACNA1D, CACNA1H, CACNB2, CALB2, CAMLG, CAMTA1, CAND2, CAPN12, CARD10, CARD14, CARNS1, CARS2, CATSPERG, CATSPERT, CBFA2T3, CBFB, CBLIF, CBLN2, CC2D1A, CC2D2A, CCDC110, CCHCR1, CCNA1, CCNY, CCR1, CD163L1, CD2, CD209, CD22, CD96, CDC37, CDC50B, CDCA7L, CDH10, CDH11, CDH16, CDH19, CDH3, CDK16, CDK5RAP2, CELSR3, CEP135, CEP192, CERT1, CES2, CFAP221, CFAP43, CFAP44, CFAP46, CFAP47, CFH, CGB2, CGN, CHD7, CHFR, CHGA, CHKA, CHL1, CHMP7, CHRNA6, CIDEC, CLSTN2, CLTCL1, CMTM2, CMTM7, CNDP2, CNGA2, CNNM1, CNOT2, CNOT3, CNTFR, CNTN6, CNTNAP4, COG7, COL10A1, COL11A1, COL12A1, COL15A1, COL20A1, COL4A4, COL5A1, COL6A6, COPS6, COQ2, COQ6, CORIN, CORO1B, CPA1, CPAMD8, CPAP, CPNE6, CPXM1, CPZ, CR1L, CREBBP, CRTC3, CRYGB, CSDC2, CSF2RB, CSH2, CSMD2, CTBS, CTDP1, CTNNA2, CTSB, CTTNBP2, CUBN, CUL5, CUX2, CYP2S1, DACT2, DAPK1, DCHS1, DCLK3, DCTN1, DDOST, DDX11, DDX28, DDX43, DDX50, DDX6, DEFB121, DENND1B, DENND5A, DGAT2, DGKB, DGKK, DHX15, DHX29, DHX38, DIAPH2, DIP2C, DISP1, DLG2, DLX6, DMTF1, DMXL1, DMXL2, DNA2, DNAAF3, DNAH1, DNAH11, DNAH17, DNAH3, DNAH5, DNAH8, DNAI2, DNAI3, DNAJB13, DOCK8, DPP8, DSPP, DTNBP1, DTX3L, DUOX2, DUOXA2, DYM, DYNC2H1, EFHC2, EFHD1, EGF, EHD2, EIF2A, EIF2B4, EIF4E2, ELAPOR2, ELOVL4, EMB, EMSY, ENPP1, EP300, EP400, EPB41L5, EPG5, EPHA5, EPHB1, EPPK1, EPSTI1, EPYC, ERCC1, ERCC2, ERCC5, ERMAP, ERN1, ERV3-1, ETHE1, EXO1, FA2H, FAM50B, FANCE, FARP2, FAT2, FBN3, FBXL7, FCGBP, FCSK, FDFT1, FFAR4, FGF2, FLI1, FLNB, FMN2, FNDC1, FNIP1, FOSL2, FOXD1, FOXD4, FOXK1, FOXL1, FOXP1, FOXP3, FOXRED2, FREM1, FREM2, FREM3, FZD9, GAA, GABRB2, GABRP, GAD2, GADL1, GAK, GALNT14, GALNT18, GALNT5, GALNT6, GARIN3, GARRE1, GAS2L2, GATA4, GATAD1, GBA2, GCNT3, GCSH, GEM, GFM1, GIGYF1, GIMAP8, GIPR, GJB3, GKN1, GOLIM4, GPATCH8, GPLD1, GPN1, GPR20, GPR32, GPRASP1, GPRIN1, GPSM1, GRIA1, GRIN2A, GRK4, GRM4, GSDMD, GTF2F1, GTF2H3, GTF2IRD2, GUF1, H1-2, H1-3, H2AC15, H2AC25, H2BC5, H2BC8, H3C1, H4C6, HCN4, HEATR5B, HELZ2, HEPHL1, HERC2, HHLA1, HIC2, HIF1A, HIP1, HIPK3, HIVEP2, HLA-B, HNMT, HOXA1, HPDL, HS3ST5, HSF2, HSP90AA1, HSPA12A, HTT, HUNK, IARS1, IFNA1, IFNA13, IFNA21, IGF2R, IGH, IGHMBP2, IGSF9, IL17RA, IL17REL, IL20RA, IL32, ING5, INPP5A, INPP5J, INSYN1, IPO5, IQGAP1, IRAG2, IRF2BPL, IRS1, ITGB6, ITIH4, ITIH5, ITLN1, ITPKB, IZUMO4, JAZF1, JRK, KALRN, KAT2A, KAT5, KATNA1, KCNAB1, KCNB1, KCNH6, KCNN2, KCNV1, KCNV2, KCP, KCTD3, KDM6B, KHDC3L, KIAA0319, KIAA1549L, KIDINS220, KIF20B, KIF26A, KIF27, KIF6, KLHL14, KLK7, KMT2A, KMT2D, KMT5C, KRT32, KRT80, KYAT3, L3MBTL2, LAMA4, LAMC3, LATS2, LDHB, LGALS3BP, LGR5, LHFPL6, LIAS, LIG1, LILRB2, LIMK2, LIN54, LIN7A, LMBRD2, LMX1A, LNX1, LPP, LRIG1, LRP8, LRRC56, LRRC8B, LRRC8E, LRRIQ3, LRRK1, LSR, LTBP1, LTBP4, LYPD5, MACF1, MAFF, MAGEA12, MAGEC3, MAGEL2, MAMDC4, MAML2, MAN2B1, MANEA, MAP1A, MAP2K3, MAP2K7, MARCO, MARS1, MASP2, MAST4, MBD6, MCM8, MED17, MEF2A, MEI4, MEP1A, MEP1B, METTL17, MGP, MICAL1, MICAL2, MIEF1, MIOX, MKI67, MLIP, MLLT10, MMP26, MMP28, MMUT, MRGPRE, MRPL16, MRPS18C, MRTFA, MRTFB, MSL3, MSLN, MSRB3, MTHFD1L, MTIF2, MTNR1A, MTUS1, MUC16, MUC17, MUC19, MUC4, MUC5B, MUTYH, MYBBP1A, MYH4, MYL12B, MYO1G, MYO5B, MYT1, NADSYN1, NAIF1, NAPB, NAPEPLD, NASP, NAT10, NBEAL2, NBN, NCBP3, NCOA2, NCOA3, NCOA4, NCOR1, NCOR2, NDUFB6, NEB, NEXMIF, NFATC4, NFE2L1, NFE2L2, NFRKB, NIPSNAP2, NKD2, NLRP1, NLRP11, NLRX1, NOP53, NPHP3, NPY4R, NR2F6, NRP2, NT5E, NTM, NTSR1, NUCLEOLIN, NUP188, NUP210, NUP214, NUP58, NWD1, OAS3, OAZ2, OBSCN, OBSL1, OLFM2, ONECUT3, OPCML, OSBPL6, OSR2, OVGP1, OXGR1, P2RY2, PABPC5, PACS2, PALD1, PALM, PAPSS1, PAQR7, PARK7, PARP3, PARP4, PARPBP, PCARE, PCCA, PCDH7, PCDHB1, PCDHB12, PCDHB7, PCM1, PCNT, PCSK5, PDCL3, PDLIM7, PEG3, PER3, PERM1, PFKFB1, PGRMC1, PHACTR3, PHACTR4, PHF2, PHLPP1, PHTF2, PIAS4, PIEZO1, PIGG, PIGZ, PITPNM3, PKD1L1, PKD1L2, PKHD1L1, PLA2G12B, PLAGL1, PLAU, PLEKHA7, PLEKHG5, PLXNA2, PLXNA3, PLXND1, PMFBP1, PMS2, PNMT, PNN, PODXL, POLE, POLE3, POLG, POLR3A, PON1, POU4F2, POU6F1, PPIG, PPL, PPP1R21, PPP1R35, PPP1R3A, PRDM14, PRH1, PRIMPOL, PRKCD, PRKDC, PRKX, PRPH, PRR12, PRRC2B, PRRX2, PRSS1, PSMB10, PSRC1, PSTPIP1, PTCH1, PTGER3, PTGES2, PTPN13, PTPN22, PTPRZ1, PXK, PYHIN1, QRFPR, QSOX1, QTGAL, RAB3GAP1, RABL6, RADIL, RAI1, RAPGEF6, RARB, RASIP1, RB1CC1, RBM14, RBMXL2, RBP3, RC3H2, RCBTB2, RECK, RELN, RERE, RFC2, RFT1, RGS10, RGS9BP, RHOT1, RIC3, RIN3, RIPOR2, RNF213, ROS1, RP1L1, RPA3, RPL14, RPL35, RPS6, RPS6KA2, RRM2, RSF1, RTEL1, RTL1, RUVBL2, RXFP3, RYR1, RYR2, SACK1D, SALL3, SAMD11, SAMD4B, SAMSN1, SASH1, SAV1, SCAMP4, SCP2, SDC1, SDK1, SEH1L, SEMA3A, SENP5, SEPTIN6, SERPINA6, SERPINB11, SETD1B, SETD5, SFTPB, SHARPIN, SHKBP1, SIAH2, SIGLEC1, SIM2, SIPA1L1, SLC13A5, SLC14A2, SLC15A2, SLC15A4, SLC17A1, SLC17A3, SLC17A7, SLC22A10, SLC25A18, SLC25A53, SLC27A3, SLC30A2, SLC41A3, SLC46A3, SLC5A2, SLC67A1, SLC6A18, SLC6A20, SLF2, SLX4, SMC1B, SMC4, SMG1, SMG5, SMO, SMPD2, SNAP47, SNRNP200, SNRPD2, SON, SORBS2, SORBS3, SPAG11B, SPATA3, SPATA46, SPC25, SPG11, SPG7, SPOCK3, SPON2, SPTBN5, SQOR, SRARP, SRGAP2C, SRI, SRPK3, SRRM2, SRSF8, SSC5D, STAB1, STAMBPL1, STARD9, STK31, STK33, STOML2, STX12, SUGP2, SUN1, SUPT7L, SUSD4, SUV39H1, SYNDIG1, SYNE1, SYNE2, SYNM, SYT1, TADA2A, TAF3, TAF7L, TAFA2, TAFA3, TAOK2, TARS1, TAS1R1, TBC1D5, TCAP, TCF7L1, TCHH, TCN2, TDRD7, TEFM, TELO2, TENM4, TEP1, TERT, TESK2, TET3, TEX15, TEX2, TFAP2D, TFDP3, TG, THBS3, THBS4, THEMIS, THOP1, THRAP3, THSD7A, TICAM1, TICRR, TLL1, TLR5, TMC6, TMCO1, TMED5, TMEM214, TMEM26, TMEM53, TNFAIP2, TNFRSF1B, TNNI3K, TOMM34, TONSL, TOPAZ1, TOPORS, TP53BP1, TPH1, TPP1, TPRN, TPSG1, TRAK1, TRIM16, TRIM52, TRIM68, TRIO, TRPM3, TRPM5, TRPM8, TSEN54, TSPEAR, TTC12, TTC23L, TTC28, TTC29, TTLL12, TTLL3, TTN, TTR, TUBB6, TUBGCP2, TUBGCP5, TWIST1, TXLNB, TXNDC11, TXNDC5, TYW1, UBXN6, UHRF1, UROS, USP1, USP10, USP18, USP2, USP24, USP38, USP46, USP6, USP7, UTP14A, VCX, VILL, VLDLR, VPS13B, VPS37B, VSX2, VWA3B, VWCE, WDFY4, WDR11, WDR26, WDR44, WFS1, WHRN, XIAP, XIRP2, YBX3, YJEFN3, YWHAB, ZAN, ZBTB11, ZC3H12B, ZC3H12C, ZFHX3, ZFHX4, ZFP42, ZFP62, ZFPM1, ZIC4, ZMYM5, ZNF134, ZNF142, ZNF181, ZNF266, ZNF296, ZNF33B, ZNF35, ZNF384, ZNF41, ZNF473, ZNF496, ZNF568, ZNF98, ZW10
